Paper: PMC9091901
Source: Rummagene, which extracts columns of genes from supplementary tables. Genes are given as human symbols even where the study used another organism, and not in the table's order.

Column: main.nxml--Column
Caption: that affects the backpressure and column efficiency of the proposed monolith. As shown in **Table 1**  Composition of the polymerization mixtures used for the preparation of the poly(1-dodecanoyl-2-(11-methacrylamidoundecanoyl)-sn-glycero-3-phosphoethanolamine (MDSPE)-co-ethylene dimethacrylate (EDMA)) monolithMDSPEC1C2C3C4C5C6C7C8C9
Genes (7): C4A, C5, C2, C7, C9, C6, C3
